Gene lists read by software from the paper's tables and supplementary files (Rummagene). Names were converted to human gene symbols, whatever the organism studied; row order is not kept.

Genes (5): BAX, BCL2, DDIT3, EIF2AK3, NLRP3
Column: fnins-19-1688649.nxml-Table_1-Gene

Paper: PMC12620445
